Paper: PMC11727170 (part 2 of 2)
Source: Rummagene, which extracts columns of genes from supplementary tables. Genes are given as human symbols even where the study used another organism, and not in the table's order.

Column: 12964_2024_2020_MOESM1_ESM.xlsx-16DEGs_Malignant_Group-gene
Genes (382): ABHD6 ACTG1 ACTN2 ALDH1A1 ANXA1 ANXA2 ANXA6 AP1S2 APLP2 APOD ARHGAP29 ARHGDIB ARL4A ARPC3 ASAP1 ASGR1 ATF3 ATP1A1 ATP5F1B ATP5MC2 ATP5MC3 ATP5PD B2M BARX2 BASP1 BBLN BCL11B BEX3 BGN BLCAP BNIP3 BOC BST2 BTG1 BTG2 C11orf96 C1QL2 C1orf54 CACYBP CALCB CALM1 CARTPT CAST CAV2 CCDC171 CCDC80 CCL2 CCND2 CD24 CD63 CD74 CDC37L1 CDC40 CDKN1C CDKN2A CHCHD2 CHD3 CIAO2A CITED4 CKB CLCA1 CLDN1 COL1A1 COL21A1 COMTD1 COX5A COX7A1 CPE CRISPLD1 CRYAB CSPG5 CST3 CTSK CTSL CXCL14 CXCR4 CYP26B1 CYP4F22 CYYR1 DAPK2 DAZAP2 DBI DDIT3 DDR2 DDX5 DNAJB1 DNAJC12 DUSP1 DUSP2 DUSP6 ECH1 ECM1 EEF1B2 EGFLAM EGR1 EIF4A2 EIF4EBP1 EIF5A ENO1 EPB41L2 EPHA4 ERRFI1 EZH2 EZR F2R FABP7 FADS1 FADS2 FAM162A FBXO32 FCGRT FH FOS FOXP1 FRZB FST FTL FXYD5 G0S2 GADD45G GAPDH GAS1 GCHFR GFRA2 GLG1 GLIPR1 GLOD4 GLRX GOLGA8A GPX4 GSC H1-2 H2AJ H3-3B H4C3 HACD3 HAP1 HCAR2 HDAC9 HES1 HINT1 HMGA2 HMGB1 HMGN2 HOXB13 HOXB4 HOXD10 HSP90AA1 HSP90AB1 HSP90B1 HSPA1A HSPA1B HSPA6 HSPB1 HSPB8 HSPD1 HSPH1 IER2 IER5 IFI16 IFITM1 IFITM2 IGFBP2 IGFBP3 IGFBP5 IL11RA INHBA ITGB2 ITM2A ITM2C JAKMIP2 JPT1 JUNB KCNE3 KCNE4 KCNQ2 KIAA1217 KLF6 KPNA2 KRT17 KRT18 KRT8 LACTB2 LAMC1 LAPTM4B LGALS3BP LIFR LITAF LMNA LMO3 LOXHD1 LRRC59 LRRFIP1 LSAMP LY6E LY6H MACROH2A2 MAGED1 MAGED2 MAP4K4 MAPT MBOAT2 MCPH1 MDK MEST MFAP4 MIB2 MLH3 MRPL27 MRPL42 MRPS23 MRPS7 MT1X MYL12B MYL6B MYO10 NABP1 NAP1L1 NBN NCKAP1 NCOR2 NDUFA13 NDUFA3 NDUFB1 NDUFB8 NDUFB9 NEGR1 NEUROD6 NFIB NFIX NHERF1 NKX2-5 NLRP1 NME1 NMI NOP53 NOP58 NPM1 NRDC NUDT14 NUSAP1 OAS1 OAZ1 OCIAD2 ODF2L OGN OLFM1 OLFM3 OLFML3 P2RX1 P2RY1 PABPC1 PADI2 PAPPA PAX7 PBX1 PCCB PCLAF PCMTD2 PCP4 PCSK1 PDS5B PEG3 PENK PERP PFKL PHB1 PHGDH PHLDB2 PIGP PIK3C3 PIWIL1 PKM PLK2 PMAIP1 PMEPA1 PNOC PPIB PRAC1 PRAME PRDM2 PREX1 PRRX2 PRSS35 PSMA7 PSMB3 PSMC5 PSME1 PTGES3 PTGR1 PTMS PTN PTPN6 RAN RASL11B RBBP4 RBFOX2 RBM39 RCN3 RCOR1 RGS2 RNASET2 ROMO1 RPN2 RTL8C RTN4 S100A10 S100A11 SCG2 SCX SEC11C SERPINF1 SFRP2 SHOC2 SIRAL2 SLC17A8 SLC25A3 SLC2A3 SLITRK6 SLX9 SMAGP SMCO2 SMPD1 SOD1 SOX4 SPP1 SRRM4 SRSF2 SRSF5 ST8SIA1 STING1 STK17A SUMO2 SVIL SYCP1 SYNPR SYT4 TACC1 TAGAP TBX3 TBX5 TCIM TES TGIF1 THY1 TIMP1 TINCR TMBIM6 TMEM100 TMEM176A TMEM176B TMEM50A TMEM91 TNC TNFAIP6 TNFRSF10D TNKS TNNT1 TOMM20 TPTE2 TRAM1 TRDN TSPAN13 TSPAN8 TSTD1 TUBA1B TUBA1C TUSC3 TXN UAP1 UBC UBE2E3 UGT3A2 WASF1 XG YBX3 YPEL5 YWHAB YWHAZ ZEB2 ZFP36L1 ZFP36L2

Column: 12964_2024_2020_MOESM1_ESM.xlsx-19DEGs_CAFs_clusters-gene
Genes (1411): A2M ABCA8 ABCC9 ABHD14A ABHD6 ABI3BP ACIN1 ACKR3 ACTA2 ACTB ACTG2 ACTN1 ACTN2 ACTN4 ACTR3 ADAMTS1 ADAMTS2 ADAMTS4 ADD3 ADGRF5 ADGRG2 ADI1 ADIRF ADISSP ADK AEBP1 AFAP1L2 AHNAK AKAP12 AKAP8L AKAP9 AKR1C3 ALPL AMOTL2 ANAPC16 ANGPT1 ANGPT2 ANGPTL1 ANGPTL2 ANGPTL4 ANKH ANO1 ANP32E ANPEP ANTXR2 ANXA1 ANXA2 ANXA4 ANXA5 ANXA6 AOC3 AOPEP AP2S1 APH1A APLP2 APOD APOE APOLD1 APP AQP1 ARF4 ARGLU1 ARHGAP10 ARHGAP24 ARHGAP29 ARHGAP42 ARHGAP6 ARHGDIB ARHGEF17 ARHGEF7 ARID4B ARID5A ARL6IP5 ARL8A ARLN ARPC1A ARPC2 ARPC5 ASAH1 ASAP1 ASPH ASPN ATF3 ATOH8 ATP1A1 ATP1B2 ATP2B1 ATP5MC2 ATP5ME ATP6AP2 ATP6V0E1 ATXN2L AVPR1A B2M B3GNT2 BAG1 BAG2 BAG3 BAMBI BASP1 BCAM BCAP29 BCAR1 BDH2 BEND5 BEX3 BEX4 BGN BHLHE40 BHLHE41 BICC1 BMP1 BMP5 BOC BRD8 BST2 BTD BTF3 BTG2 C11orf96 C12orf75 C1QBP C1QTNF1 C1QTNF2 C1QTNF6 C1R C1S C1orf122 C1orf54 C5orf15 CABIN1 CABP1 CACYBP CADM1 CALD1 CALHM2 CALM1 CALM2 CALR CALU CAMK2D CAMK2G CAMLG CAMTA1 CANX CAP1 CAP2 CAPG CAPZA2 CAPZB CARD16 CARHSP1 CASQ2 CAST CAV1 CAV2 CAVIN1 CAVIN3 CBFB CBX5 CCDC102B CCDC107 CCDC3 CCDC80 CCL2 CCN1 CCN2 CCND1 CCND2 CCNL2 CCT3 CD151 CD164 CD200 CD248 CD276 CD302 CD36 CD40 CD46 CD47 CD59 CD63 CD74 CD81 CD9 CD99 CDC37L1 CDC40 CDC42BPA CDC42EP3 CDC42EP5 CDH11 CDH6 CDK4 CDKN1A CDKN2A CDO1 CEACAM1 CEBPB CEBPD CEBPZ CENPP CERCAM CFD CFH CFL1 CFL2 CHCHD10 CHD3 CHI3L1 CHID1 CHLSN CHMP4B CHN1 CHPF CHURC1 CIRBP CITED2 CKAP4 CKB CKLF CKS1B CLEC11A CLIC1 CLIC4 CLIP3 CLMP CLSTN1 CLU CMTM3 CMTM6 CNN1 CNN2 CNN3 COBLL1 COL11A1 COL12A1 COL14A1 COL15A1 COL16A1 COL18A1 COL1A1 COL1A2 COL3A1 COL4A1 COL4A2 COL5A1 COL5A2 COL5A3 COL6A1 COL6A2 COL6A3 COL8A1 COLEC12 COMMD6 COMTD1 COPRS COPZ2 CORO1C COX14 COX17 COX20 COX4I2 COX5B COX6A1 COX7A1 COX7A2 COX7B COX7C COX8A COXFA4 COXFA4L2 CPE CPM CPQ CRABP2 CREG1 CRIM1 CRIP2 CRISPLD1 CRISPLD2 CRTAP CRYAB CSF1 CSPG4 CSRNP1 CSRP1 CSRP2 CST3 CSTB CTHRC1 CTNNA1 CTSA CTSB CTSC CTSD CTSF CTSK CTSL CTSO CTSS CTSZ CXCL12 CXCL14 CYB5A CYB5R3 CYBA CYBRD1 CYCS CYGB CYP1B1 CYP26B1 CYSTM1 DAB2 DACT3 DAD1 DAP DBI DCN DDAH2 DDIT4L DDX5 DEPP1 DES DHRS7 DKK2 DKK3 DLC1 DLG2 DLX5 DMPK DNAJB1 DNAJB4 DNAJC1 DNAJC3 DNPH1 DPP7 DPT DSEL DST DSTN DUSP1 DVL2 DYNLT1 EBF1 EBF2 EBPL ECE1 ECH1 ECM2 ECRG4 EDIL3 EDNRA EEA1 EEF1A1 EEF1B2 EFEMP1 EFEMP2 EFHD1 EGFLAM EGR1 EHBP1L1 EHD2 EIF1B EIF3D EIF3E EIF3F EIF3H EIF4A2 EIF4B ELOVL5 EMILIN1 EMP1 EMP3 ENAH ENG ENPEP ENPP2 ENTPD1 EPAS1 EPB41L1 EPB41L2 EPDR1 EPHA3 EPHA4 EPHX1 EPS8 ERF ERLEC1 ESAM ESYT2 ETS1 EVA1B EXT2 F2R FABP4 FABP5 FABP7 FADS1 FADS2 FAM114A1 FAM162A FAM162B FAM241A FAM3C FAP FARP1 FBLIM1 FBLN1 FBLN2 FBLN5 FBLN7 FBN1 FBXO32 FCGRT FDX1 FERMT2 FGF7 FGFR1 FH FHL1 FHL2 FHL5 FILIP1 FILIP1L FKBP10 FKBP14 FKBP1A FKBP5 FKBP7 FKBP9 FLNA FLRT2 FMO2 FMO3 FMOD FN1 FNBP1L FNBP4 FNDC1 FNDC3B FOS FOSB FOXO1 FOXS1 FRMD6 FRZB FSCN1 FST FSTL1 FTH1 FTL FTSJ3 FUS FXYD5 FXYD6 GAA GABARAPL2 GADD45B GADD45G GALNT1 GAPDH GAS1 GAS6 GBP1 GBP2 GEM GGT5 GGTA1 GJA1 GJA4 GJC1 GLB1 GLG1 GLRX5 GLT8D1 GLT8D2 GLUL GMFG GNAI1 GNAS GNG11 GNG12 GNPTG GOLGA2 GOLGA8A GOLGB1 GOLIM4 GOLM1 GORAB GPC1 GPM6B GPNMB GPRC5C GPX3 GPX7 GPX8 GRN GSN GSTK1 GSTO1 GUCY1A1 GUCY1B1 GUK1 GYG1 H1-0 H1-10 H2AZ1 H2BC21 H4C3 HABP4 HACD1 HBA1 HBA2 HBB HCFC1R1 HDGF HDLBP HEBP1 HES1 HES4 HEXA HEXB HEY2 HEYL HGF HIGD1B HK1 HLA-A HLA-B HLA-C HLA-DRB1 HLA-E HLA-F HM13 HMCN1 HMGN1 HNMT HNRNPA0 HNRNPA1 HNRNPA2B1 HNRNPC HNRNPU HOPX HOXB13 HPRT1 HRC HSDL2 HSP90B1 HSPA1A HSPA1B HSPA5 HSPA8 HSPB1 HSPB6 HSPB7 HSPB8 HSPD1 HSPE1 HSPG2 HSPH1 HTRA1 ID2 ID3 ID4 IER2 IER3 IFI16 IFI27 IFI27L2 IFI6 IFIT2 IFIT3 IFITM1 IFITM2 IFITM3 IFNAR1 IFNGR1 IFNGR2 IGBP1 IGF1 IGFBP2 IGFBP3 IGFBP4 IGFBP5 IGFBP6 IGFBP7 IKBIP IL11RA IL1R1 IL6ST ILF2 ILF3 ILK IMPDH2 INAFM1 ING1 INKA1 INPP4B INSIG2 IQGAP2 IRAG1 IRF2BPL ISG15 ISLR ITGA1 ITGA7 ITGA8 ITGB1 ITGB5 ITGBL1 ITIH5 ITM2A ITM2B ITM2C IVNS1ABP JAG1 JAK1 JMJD1C JPT1 JUN JUNB JUND KANK2 KAT6B KCNAB1 KCNE4 KCNJ8 KCNMB1 KCTD12 KDELR2 KDELR3 KDSR KHDRBS3 KIAA0040 KIF13B KIFAP3 KIRREL1 KLF2 KLF6 KLF9 KLHL23 KNOP1 KRT10 KRT17 KTN1 LAGE3 LAMA4 LAMB1 LAMB2 LAMC1 LAMP1 LAMP2 LAPTM4A LAPTM4B LARP1 LAYN LBH LDB2 LDB3 LDHA LDHB LEPR LEPROT LGALS1 LGALS3 LGALS3BP LGALSL LGI4 LGMN LHFPL6 LIMA1 LIMCH1 LIMD2 LIMS1 LIMS2 LINGO1 LIPI LITAF LMAN1 LMAN2 LMBRD1 LMCD1 LMO2 LMO3 LMOD1 LONRF1 LOX LOXL1 LOXL2 LPAR6 LPL LPP LRP1 LRP10 LRPAP1 LRRC17 LRRC32 LRRFIP1 LRRFIP2 LSAMP LSP1 LTA4H LTBP1 LTBP2 LTBP3 LTBP4 LTBR LTC4S LUC7L LUC7L3 LUM LY6E MACROH2A2 MAF MAFB MAGED1 MAP1A MAP1B MAP2K1 MAP3K20 MAP3K7CL MAP4 MAP4K4 MAP7D3 MAPRE2 MARCKS MARCKSL1 MATN2 MBNL1 MCAM MDFI MDFIC MDH2 MDK MEF2C MEF2D MEST METRN MFAP4 MFGE8 MGLL MGP MGST1 MGST3 MICOS10 MLLT11 MLLT3 MMP14 MMP2 MMP9 MOB2 MPRIP MPZL1 MRC2 MRGPRF MRPL22 MRPL33 MRPL57 MRPS18B MRPS21 MRPS6 MSN MSRB3 MSX1 MT1E MT1M MT1X MT2A MTCH1 MTDH MTHFD2 MTRFR MTSS1 MTUS1 MXD4 MXRA5 MXRA7 MXRA8 MYC MYDGF MYH11 MYH9 MYL12A MYL6 MYL6B MYL9 MYLK MYO1B MYO6 MYOF MYOM1 MZT2A NAB1 NACA NAP1L1 NBL1 NCK2 NCKAP1 NCOA4 NDC80 NDRG2 NDUFA1 NDUFA6 NDUFB11 NDUFB2 NDUFB7 NDUFB8 NDUFC2 NDUFS2 NEGR1 NEO1 NES NET1 NEURL1B NEXN NFIB NFIX NGF NGFR NHERF2 NIBAN1 NICOL1 NID1 NID2 NINJ1 NLRP1 NNMT NOL3 NOP10 NOP53 NOPCHAP1 NOSIP NOTCH3 NPC2 NPM1 NPTN NPW NQO1 NR2F2 NREP NRGN NRN1 NRP1 NRP2 NT5DC2 NTRK2 NUCB1 NUCB2 NUCLEOLIN NUDT4 NUP62 NUP93 NUPR1 OAF OAZ2 OBSL1 OCIAD2 OGN OLFM1 OLFM2 OLFML1 OLFML2A OLFML2B OLFML3 OMD OPN3 OPTN OR51E1 OS9 OSBPL1A OSBPL9 OSTC OSTF1 P2RX4 P3H1 P3H4 P4HA1 P4HA2 P4HB PABPC1 PACSIN2 PAFAH1B3 PALLD PAM PAPPA PAPSS1 PARVA PAWR PBX1 PCBD1 PCBP2 PCDH1 PCDH10 PCDH17 PCDH18 PCGF2 PCMTD2 PCOLCE PCSK1 PCSK2 PCSK5 PDE3A PDE5A PDGFA PDGFD PDGFRA PDGFRB PDGFRL PDIA3 PDIA4 PDIA6 PDK4 PDLIM1 PDLIM2 PDLIM3 PDLIM4 PDLIM5 PDLIM7 PEAK1 PEG10 PEG3 PENK PFDN4 PFDN5 PFN1 PGAM2 PGF PHF14 PHLDA1 PHLDA2 PHLDB2 PICALM PIGT PIK3R1 PKIG PLAAT4 PLAC9 PLAU PLCL1 PLD3 PLEKHA4 PLEKHA5 PLIN3 PLK2 PLN PLOD1 PLOD2 PLP2 PLPP1 PLPP3 PLPP5 PLS3 PLSCR1 PLSCR4 PLTP PLXDC1 PLXDC2 PLXNB2 PLXND1 PMEPA1 PMP22 PNRC1 PODN POGLUT3 POLR1D POMP POPDC2 POSTN POU3F1 PPA1 PPA2 PPARG PPIB PPIC PPP1R12A PPP1R12B PPP1R14A PPP1R15A PPP3CA PRAF2 PRCP PRDM2 PRDX2 PRDX4 PRELP PRKACB PRKCB PRKCSH PRMT5 PRNP PROS1 PROX1 PRPF3 PRRX1 PRRX2 PRSS23 PRSS35 PRXL2A PSAP PSMB4 PSMB9 PSME1 PSME2 PTGDS PTGFR PTGIR PTK2 PTMA PTMS PTN PTOV1 PTP4A3 PTPN11 PTPN13 PTPRK PTTG1IP PTX3 PYCARD PYCR1 PYCR2 QTRT1 RAB1A RAB31 RACK1 RAI14 RALB RALY RAMP1 RAMP2 RAP1B RARG RARRES2 RASD1 RASGRP2 RASL11A RASL11B RASL12 RBFOX2 RBM11 RBM39 RBMS1 RBMS3 RBMX RBP1 RBPMS RBPMS2 RCAN2 RCN1 RCN3 RCOR1 RCOR3 RCSD1 RDX RECQL REEP3 REM1 RERE RERG RERGL REV3L REXO2 RFC1 RFTN1 RGS16 RGS3 RGS5 RHOA RHOB RHOBTB3 RHOC RHOH RNF152 RNF187 ROCK1 RPN1 RPN2 RRAD RRAS RRBP1 RSBN1 RSL1D1 RSRP1 RSU1 RTL8C RTN4 S100A10 S100A11 S100A13 S100A16 S100A4 S100A6 S1PR5 SAMD11 SAP30 SASH1 SBDS SCAMP3 SCARB2 SCG2 SCN4B SCP2 SCPEP1 SCX SDC2 SDF4 SDR39U1 SEC24D SEC31A SEC62 SEC63 SELENBP1 SELENOF SELENOK SELENOM SELENOP SELENOS SELENOW SEMA3A SEMA5A SEPTIN10 SEPTIN11 SEPTIN4 SEPTIN6 SEPTIN7 SEPTIN9 SERF2 SERPINB6 SERPINE2 SERPINF1 SERPING1 SERPINH1 SERPINI1 SERTAD4 SESN3 SET SF3B4 SFPQ SFRP1 SFRP2 SFRP4 SGCA SGCB SGCD SGCE SGK1 SH2D3C SH3BGRL SH3BGRL3 SH3BP5 SH3D19 SH3GLB1 SH3KBP1 SHTN1 SIGMAR1 SIL1 SIPA1L1 SIX1 SIX2 SLC25A5 SLC25A6 SLC29A1 SLC38A10 SLC38A2 SLC39A7 SLC40A1 SLC44A1 SLC7A2 SLCO3A1 SLIT2 SLIT3 SLMAP SMAD3 SMAD9 SMARCA2 SMARCD2 SMARCD3 SMC4 SMC6 SMCO4 SMIM10 SMIM10L1 SMOC2 SMPD1 SMTN SNAI2 SNCG SNRNP70 SNRPD2 SNRPE SNTA1 SNX6 SNX9 SOCS1 SOCS3 SOD3 SORBS2 SORT1 SOX15 SOX4 SOX9 SP100 SPAG9 SPARC SPARCL1 SPATS2L SPECC1 SPON2 SPPL2A SPRY1 SPRY4 SPTBN1 SPTSSA SRGN SRI SRM SRP14 SRP9 SRPX SRRM1 SRRM2 SRRM4 SRSF2 SRSF7 SSBP4 SSPN SSR1 SSR3 ST13 ST3GAL5 STAT1 STEAP1 STEAP4 STK17B STK38L STMN1 STOM STRBP SUB1 SULF1 SULF2 SURF4 SUSD2 SUSD5 SVBP SVEP1 SVIL SYCP1 SYDE2 SYNE2 SYNGR2 SYNPO2 SYT11 SYTL2 TAF1D TAF7 TAGLN TAGLN2 TANK TBC1D1 TBX2 TBX3 TBX5 TCEAL2 TCF12 TCF4 TCIM TCTN3 TECR TES TFAP2A TFPI TGFB1 TGFB1I1 TGFBI TGIF1 THBS1 THBS2 THY1 TIA1 TIMP1 TIMP2 TIMP3 TIMP4 TINAGL1 TLE2 TLE5 TLN1 TM4SF1 TM9SF2 TMED10 TMED3 TMED9 TMEM100 TMEM108 TMEM119 TMEM165 TMEM167A TMEM176A TMEM176B TMEM204 TMEM237 TMEM45A TMEM50A TMEM59 TMEM59L TMEM9 TMEM98 TMSB10 TMSB4X TMT1A TMX3 TNC TNFAIP6 TNFRSF12A TNFRSF1A TNFSF10 TNS1 TNS3 TOB1 TOMM20 TP53I13 TPBG TPI1 TPM1 TPM2 TPM3 TPM4 TPPP3 TPR TPST1 TRAF7 TRAM1 TRIB2 TRIM22 TRMT9B TRPC6 TSC22D1 TSC22D3 TSKU TSPAN14 TSPAN3 TSPAN4 TSPO TSPYL2 TTC3 TTLL7 TUBA1B TUBA1C TUBA4A TUBB TUBB6 TWIST1 TWSG1 TXN2 TXNIP UACA UAP1 UBA2 UBA52 UBC UBE2E2 UBE2E3 UBE2H UBXN1 UFC1 UGP2 UNC5B UPF3A UQCR11 UTRN VASN VASP VCAM1 VCAN VCL VDAC1 VEGFA VKORC1 VMP1 VSIR VWA1 VWA5A WASF1 WDR1 WFDC1 WIPF1 WLS XBP1 XG YBX1 YBX3 YIF1B YIPF5 YWHAB YWHAH YWHAQ ZBTB20 ZDHHC3 ZEB2 ZFAND5 ZFHX4 ZFP36 ZFP36L1 ZFP36L2 ZFYVE21 ZMAT3 ZNF428 ZNF503 ZYX
